Source: Rummagene, which extracts columns of genes from supplementary tables. Genes are given as human symbols even where the study used another organism, and not in the table's order.

Genes (330): EN2, PPFIA2, SCGB2A2, UBE2I, SIM1, RNF2, SUV39H1, GAR1, NRP1, CREBBP, TRIM21, EWSR1, STING1, UBE3A, PSMB2, XPO1, EP300, MX1, FLG, VCP, UBQLN2, DYRK1A, HOXA13, CEP63, NELFA, CSNK2A1, HSPB2, TRIM28, NONO, MDC1, UBC, PGR, NELFCD, SFTPA2, PTPN23, LEMD2, HSPA8, AZI2, TARDBP, RBFOX1, PRNP, GPSM1, TP53BP1, ITSN1, RAF1, CAPRIN1, CPEB3, PRKAR1A, CCNT1, LYZ, HTT, DNAJA1, HNRNPA2B1, MAU2, TNRC6B, BRD4, APP, PTBP1, WASL, PUM1, FYN, PCM1, TIAL1, NUCLEOLIN, PFKFB3, TFEB, PLK4, TOPBP1, C9orf72, ELN, GKAP1, DAXX, HSPA6, DLG4, YTHDF1, RO60, CEP152, PIAS2, NSD2, GRB2, CPEB2, RNF20, CUL3, RAB11A, MED1, SMC3, HSPA5, POU5F1, ATXN2, MAP1LC3B, H2AC11, UBQLN4, CIRBP, ENO2, H1-5, CSTF2, TPSAB1, DCP1A, SPOP, PCNT, NBR1, SNRNP70, GLE1, OLA1, P4HB, PSPC1, SHANK3, TEAD1, HSPA1L, ELF3, CPEB4, IGF2BP1, HSPB1, NANOG, GCC1, EIF4G2, CAV1, BRD3, AXIN1, INCENP, RAD23B, PFKM, NPM1, RAD9A, KEAP1, LMNA, PLRG1, TNIP2, TIPARP, MATR3, NPHS1, LGALS3, CGAS, ZFP36L1, RAD21, UBQLN1, DDX4, POLR2A, ERC1, CDT1, RBM14, KMT2D, LCP2, HNRNPH3, TBKBP1, SUMO3, FUS, HNRNPA1, TJP1, STAT3, PTPN11, NFE2L2, CRYGD, CBX5, PABPC1, RBX1, GOLGA4, HNRNPA3, YAP1, RAD52, SYN2, RUNX2, YME1L1, APOE, TEAD4, NUFIP2, TJP3, RBM20, PRMT1, HNRNPA1L2, ENO1, TIA1, DHX16, HSPA1A, TAF15, ELAVL1, GOLGA2, BEX3, BASP1, EIF3B, DAZAP1, G3BP1, WAS, SGO1, ANXA11, DDX6, MYO7B, TRA2B, USH1G, PRC1, H1-0, SURF6, USP10, DCP2, DDX3X, MAPT, GBP2, KRAS, TJP2, GOLGA3, HTR1A, EIF4G1, NR3C1, ULK1, ATG13, RBMX, CD302, TNPO1, GNL2, HNRNPD, TBP, UBAP2L, SMAD3, RARA, AKAP8, HNRNPAB, HOMER3, SH2D3A, NCOA3, DVL2, AGO2, DHX9, MED19, FXR1, GRAP2, H3C1, ANKRD52, FMR1, PTBP2, GFM1, HNRNPH2, RB1CC1, APEX1, GOLGA1, ABL1, SRRM2, DNAJB1, DEUP1, PPFIA1, MOAP1, GATA2, GATA3, STIL, APC, MORC3, TRIP11, RPL5, CBX2, SFPQ, MAP3K15, HSPB3, U2AF2, DHX15, CSTF2T, AR, SH3KBP1, SNCA, ZNF207, ATR, LAT, EFHD2, SASS6, BRAF, MECP2, TERF1, HSF1, USP42, YTHDF3, MAPRE1, CBX1, SF3B1, NELFE, NUP133, GCC2, HNRNPH1, SOS1, OCA2, DACT1, IPO5, WWTR1, DDX5, TP53, SYNGAP1, TBK1, CDCA8, PHLDB2, MYO7A, NUP98, PML, BIRC5, GIT1, POLR1B, NCK1, FPR3, SRSF1, G3BP2, MED16, CAVIN1, SRRM1, HDAC6, FBN1, SPG11, KPNA2, NUP153, CBX3, MYC, SQSTM1, SAMD4A, POLR1D, SMC1A, LSM4, SYN1, RPL23A, FTL, SOX2, FBL, BLNK, HNRNPA0, FKBP15, CTNNB1, USH1C, SRSF2, HOXD13, TREX1, HNRNPDL, PAN2, ESR1, YTHDF2, DYRK3, RBM3
Column: pnas.2115369119.sd01.xlsx-Dataset_S1-Unnamed_5

Genes (33): SOX2, NANOG, EN2, STAT3, MAP3K15, NCK1, NCOA3, CAVIN1, KMT2D, MYC, DNAJA1, HNRNPH1, TFEB, HTR1A, APC, AR, DAZAP1, TOPBP1, DNAJB1, USP42, HNRNPD, SMAD3, FBL, CRYGD, RARA, CTNNB1, SNRNP70, DYRK1A, GATA2, ELN, STING1, HNRNPA1, UBQLN4
Column: pnas.2115369119.sd03.xlsx-hSaPS-test-Unnamed_2

Genes (65): PML, TBK1, EIF3B, PIAS2, RAB11A, CEP63, HDAC6, ATR, AXIN1, RAD9A, DDX5, ELAVL1, NELFA, DACT1, BRAF, ITSN1, DHX9, SNCA, CGAS, MOAP1, H1-5, UBC, NSD2, CUL3, RBX1, SMC1A, PLRG1, PPFIA2, IPO5, APP, ATXN2, CREBBP, NUCLEOLIN, TEAD4, PRMT1, XPO1, CAV1, STIL, KRAS, ANKRD52, GLE1, FBN1, HSPB1, CSNK2A1, EIF4G1, HSPA5, KPNA2, TP53, TNPO1, PTBP2, SUMO3, ZFP36L1, RAD21, MAU2, PABPC1, GRAP2, DEUP1, NELFE, SMC3, DVL2, PSMB2, CD302, NELFCD, TREX1, SIM1
Column: pnas.2115369119.sd03.xlsx-PdPS-test-Unnamed_2

Genes (60): CREBBP, NUCLEOLIN, XPO1, CAV1, FBN1, ZFP36L1, ANKRD52, PTBP2, DEUP1, KRAS, PIAS2, KPNA2, STIL, TBK1, H1-5, AXIN1, DHX9, NELFA, DVL2, PABPC1, HSPB1, ITSN1, CEP152, GRAP2, BRAF, RAB11A, TREX1, NSD2, RBX1, ATR, IPO5, HSPA5, NELFCD, PML, SIM1, SNCA, RAD9A, UBC, TNPO1, HDAC6, PLRG1, EIF3B, CSNK2A1, CEP63, DDX5, EIF4G1, SUMO3, PSMB2, GLE1, NELFE, DACT1, MOAP1, TP53, PRMT1, PPFIA2, APP, ATXN2, CUL3, TEAD4, ELAVL1
Column: pnas.2115369119.sd03.xlsx-hPdPS-test-Unnamed_2

Genes (30): SRRM1, NUP133, GCC1, GBP2, FPR3, OCA2, HSF1, YME1L1, TRIP11, PGR, MAPRE1, NRP1, POLR1B, RBM20, APOE, MED19, POLR1D, GPSM1, GOLGA2, FLG, MDC1, TIPARP, GCC2, PAN2, CPEB4, ENO1, IGF2BP1, GOLGA1, GOLGA3, GOLGA4
Column: pnas.2115369119.sd03.xlsx-PS-test-Unnamed_2

Genes (23): POLR1D, APOE, IGF2BP1, GPSM1, TRIP11, RBM20, NUP133, TIPARP, HSF1, GCC1, GCC2, CPEB4, GOLGA3, GOLGA1, MDC1, MAPRE1, PGR, SRRM1, MED19, GOLGA4, GOLGA2, FLG, POLR1B
Column: pnas.2115369119.sd03.xlsx-hPS-test-Unnamed_2

Genes (65): HNRNPDL, CCNT1, SYN1, TP53BP1, WWTR1, RBFOX1, RAD52, TJP2, LEMD2, BASP1, PLK4, PABPC1, NPM1, EIF4G2, YTHDF3, TAF15, U2AF2, HNRNPH1, PSPC1, ANXA11, NFE2L2, TJP3, SH2D3A, G3BP1, BRD4, YAP1, CBX5, SFTPA2, CSTF2T, DAZAP1, NUP98, HOMER3, PRKAR1A, SHANK3, HTT, GKAP1, PTPN11, CBX2, LSM4, CIRBP, POLR2A, C9orf72, DDX4, TIA1, SAMD4A, HNRNPA3, PRNP, APEX1, ESR1, TJP1, MAPT, RUNX2, TBP, SPG11, AKAP8, GATA3, MED1, NUP153, LGALS3, RBM14, HOXA13, PRC1, TARDBP, EWSR1, UBQLN2
Column: pnas.2115369119.sd02.xlsx-SaPS-Unnamed_1

Genes (59): CPEB2, CSTF2T, PRC1, HNRNPDL, TP53BP1, U2AF2, TJP1, CBX2, ANXA11, HNRNPH1, NFE2L2, HTT, MAPT, LEMD2, TARDBP, DDX4, MED1, WWTR1, NPM1, CBX5, HOMER3, YAP1, TBP, RBFOX1, HOXA13, CIRBP, SHANK3, G3BP1, RUNX2, PTPN11, NUP98, RBM14, POLR2A, TIA1, EWSR1, NUP153, PSPC1, LGALS3, EIF4G2, BRD4, SYN1, PLK4, HNRNPA3, SAMD4A, ESR1, UBQLN2, CCNT1, TJP2, GKAP1, BASP1, PRKAR1A, GATA3, TJP3, TAF15, C9orf72, DAZAP1, YTHDF3, AKAP8, PRNP
Column: pnas.2115369119.sd02.xlsx-hSaPS-Unnamed_1

Genes (107): DCP1A, MECP2, TEAD1, RNF20, FMR1, CAPRIN1, LAT, NPHS1, TERF1, RB1CC1, HSPB3, VCP, PFKM, H2AC11, SH3KBP1, SGO1, SPOP, G3BP2, DAXX, CDCA8, NR3C1, PTPN23, NUFIP2, POU5F1, GIT1, DYRK3, INCENP, TBKBP1, KEAP1, ERC1, DHX16, SRSF2, OLA1, SF3B1, SASS6, TRIM28, H3C1, SCGB2A2, DLG4, WAS, SOS1, RNF2, SYNGAP1, PTBP1, RPL23A, H1-0, LCP2, RBMX, BEX3, TNIP2, LMNA, SFPQ, UBAP2L, MORC3, RAD23B, ATG13, PPFIA1, DCP2, NRP1, WASL, SUV39H1, TPSAB1, RPL5, SRRM2, DDX6, MYO7A, ABL1, CDT1, ZNF207, ULK1, PCM1, SRSF1, USP10, FTL, AGO2, MX1, UBE3A, EFHD2, MYO7B, MATR3, BRD3, TNRC6B, MED16, PHLDB2, P4HB, BLNK, GNL2, TRA2B, USH1C, FKBP15, MAP1LC3B, UBE2I, CGAS, AZI2, GRB2, DDX3X, TRIM21, USH1G, PUM1, CPEB3, GAR1, HSPB2, NBR1, PCNT, OCA2, SURF6, FYN
Column: pnas.2115369119.sd02.xlsx-PdPS-Unnamed_1

Genes (96): DYRK3, LAT, MATR3, CPEB3, ZNF207, MECP2, SRSF1, RNF2, NR3C1, UBE3A, GRB2, ABL1, DDX6, FYN, USH1C, MYO7B, WAS, PCM1, FKBP15, TRA2B, LCP2, PCNT, USP10, TEAD1, SGO1, UBAP2L, EFHD2, USH1G, PTBP1, BRD3, DLG4, RPL5, SUV39H1, PTPN23, AGO2, MAP1LC3B, MED16, TNRC6B, GIT1, SYNGAP1, WASL, SURF6, PHLDB2, H3C1, TRIM28, CAPRIN1, RBMX, KEAP1, ERC1, P4HB, SFPQ, H2AC11, DCP1A, GNL2, SF3B1, NPHS1, SRRM2, INCENP, LMNA, G3BP2, H1-0, CDCA8, SRSF2, SPOP, TERF1, RPL23A, UBE2I, RAD23B, SOS1, NBR1, TBKBP1, CBX1, PPFIA1, SQSTM1, POU5F1, SH3KBP1, FTL, TNIP2, SASS6, PUM1, VCP, HSPB3, MYO7A, CDT1, MX1, NUFIP2, BIRC5, DDX3X, AZI2, DAXX, HSPB2, MORC3, BLNK, CGAS, FMR1, BEX3
Column: pnas.2115369119.sd02.xlsx-hPdPS-Unnamed_1

Paper: PMC9214545
